Paper: PMC10578258
Gene lists read by software from the paper's tables and supplementary files (Rummagene). Names were converted to human gene symbols, whatever the organism studied; row order is not kept.

Column: jnd-10-jnd221646.nxml--Gene_Chromosome_Inheritance
Caption: to permit thrashing under normal conditions, but with marked motor alterations when stressed [16] (**Table 2**)  Published literature for animal models available for pre-synaptic CMS genesSLC5A7CHATSLC18A3SYB1/ VAMP1SNAP25SYT2UNC13AMYO9APREPLLAMA5RPH3ASLC25A1
Genes (11): SLC18A3 CHAT SLC5A7 RPH3A MYO9A SLC25A1 PREPL UNC13A SYT2 LAMA5 SNAP25
